Paper: PMC6117459
Source: Rummagene, which extracts columns of genes from supplementary tables. Genes are given as human symbols even where the study used another organism, and not in the table's order.

Column: main.nxml--Unnamed_0
Genes (6): MME MUC1 KIT THY1 RBPMS ALB
